Paper: PMC11150407 (part 4 of 37)
Gene lists read by software from the paper's tables and supplementary files (Rummagene). Names were converted to human gene symbols, whatever the organism studied; row order is not kept.

Column: 41467_2024_48953_MOESM6_ESM.xlsx-Table_S3-3-Unnamed_5
Genes (803): A2M, ABCC8, ABCG2, ACE, ACSL5, ACTG1, ACTL6A, ACTN1, ACTN2, ACTR8, ADAM10, ADAM17, ADAM9, ADORA1, ADORA2A, ADRA1D, ADRA2C, ADRB1, AGPAT2, AGPAT3, AGRP, AGT, AHR, AKAP4, AKR1B1, AKT1, ALDH1A3, ALKBH2, ALOX12, ALOX12B, ALPL, AMT, ANGPT1, ANGPT2, ANGPTL3, ANO6, ANXA2, ANXA5, APAF1, APC, APLN, APOA1, APOA2, AR, ARG1, ARG2, ARID5B, ARNT, ARRB2, ARRDC4, ARX, ASIC3, ASMT, ASNS, ATP1A1, ATP2A2, ATP2B1, ATP2B2, ATP2B4, ATRX, AURKA, AXIN1, AXIN2, B3GALT5, B3GAT3, BAD, BAG3, BAIAP2, BAX, BAZ1A, BBC3, BBIP1, BBS10, BCL10, BCL11A, BCL11B, BCL2, BCL2L1, BDNF, BDP1, BET1L, BFSP1, BGLAP, BMP7, BRAF, BRCA1, BRF2, C2, C3, C3AR1, C5AR1, C5AR2, C8A, CACNA1A, CACNA1C, CACNA1S, CACNA2D1, CACNA2D2, CADM1, CALCA, CALR, CAMK2A, CARD8, CARD9, CASK, CASP3, CASP9, CASR, CAT, CATSPER3, CAV1, CAV3, CBX5, CCK, CCL2, CCL20, CCL22, CCL24, CCNA1, CCNA2, CCND1, CCR1, CD2, CD209, CD247, CD300A, CD3E, CD40LG, CD46, CD72, CD81, CD83, CDC25A, CDC25C, CDC7, CDK1, CDK5, CDK6, CDKN1A, CDKN1B, CDKN2A, CDX2, CELA1, CFB, CFH, CFLAR, CGN, CHD1, CHEK2, CHMP2B, CHRM2, CHRNB4, CHUK, CLEC4C, CMA1, COL5A2, COMT, COQ7, CP, CPS1, CPT1B, CR2, CREB1, CRYBB3, CRYM, CSF1, CSF2, CSF2RB, CSF3, CSH2, CSNK1A1, CSNK1E, CSNK2A1, CTH, CTNNB1, CTR9, CTSK, CUL2, CX3CR1, CXCL1, CXCL10, CXCL12, CXCL13, CXCR4, CYBB, CYCS, CYP19A1, CYP24A1, CYP4A22, DAGLB, DAPK1, DAXX, DBH, DCDC2, DDAH1, DDC, DDIT3, DDIT4L, DDX17, DDX4, DEFA5, DEFA6, DENND1B, DFFA, DGAT1, DICER1, DIO2, DKK1, DLL1, DMP1, DNM1, DNMT3A, DROSHA, DTL, DTX1, DVL1, DYRK1A, E2F1, EBF1, EDEM1, EDN1, EFNA2, EGF, EGLN3, EGR1, EGR3, EIF2AK3, EIF5A, ELK1, ELN, ENO1, EPAS1, EPHA2, EPHA7, EPN1, EPO, ERBB2, ERN2, ESR1, ESR2, ETV1, EVPL, EXO1, F11, F2, F3, FABP5, FADD, FAM111A, FAS, FASLG, FBXO11, FBXW7, FCGR1A, FFAR1, FGF1, FGF2, FGFR1, FGL2, FLT4, FMR1, FN1, FOS, FOSL1, FOXE1, FOXL2, FOXO3, FOXP3, FRG1, FRS2, FSHB, FST, FURIN, FZD5, FZD7, G6PC2, G6PD, GAB1, GAB2, GABBR1, GAD1, GADD45G, GALR2, GAST, GATA4, GCG, GDF9, GGPS1, GHRH, GHRL, GIP, GLI2, GLP1R, GLS, GMNN, GMPS, GNAI1, GNAI2, GNAI3, GNAO1, GNAQ, GNAS, GNG13, GNPNAT1, GOT2, GP1BA, GP5, GPBAR1, GRIA1, GRIN3A, GRM2, GSK3B, GSR, GSTM1, GTF2B, GUCA1B, GUCA2B, GZMA, GZMB, H2AX, HCRTR2, HDAC1, HDAC2, HDAC3, HERC2, HGF, HIC1, HIF1A, HMGB1, HNMT, HRH3, HSCB, HSD17B1, HSD17B10, HSD17B12, HSD17B2, HSD3B1, HSD3B2, HSP90AA1, HSPA5, HSPA8, HSPB1, HTR1A, HTR1B, HTR1D, HTR1F, HTR2A, HTR2C, HTR5A, HTR6, HTT, ICAM1, IDH2, IFNA1, IFNB1, IFNG, IFNGR1, IFNGR2, IFRD1, IFT140, IGF1, IGF1R, IGFBP3, IGH, IHH, IKBKB, IKBKE, IKZF1, IL10, IL10RA, IL10RB, IL12A, IL12B, IL12RB2, IL13, IL16, IL18, IL1A, IL1B, IL1R1, IL1RAP, IL2, IL21, IL23R, IL2RB, IL2RG, IL4, IL4R, IL5, IL5RA, IL6, IL6ST, INHBA, INS, INSR, IRAK1, IRAK4, IRS1, IRS2, ITGA4, ITGA5, ITGA6, ITGAL, ITGAM, ITPR1, JAG1, JAK1, JAK2, JAK3, JUN, JUP, KCNAB1, KCNJ11, KCNJ13, KCNN2, KDR, KEAP1, KIF3A, KIFBP, KIT, KLK5, KLK6, KMT2C, KRAS, KRT17, L1CAM, LARP7, LATS2, LCK, LEP, LEPR, LGALS3, LGMN, LIG1, LILRB2, LIMK1, LIMK2, LPAR5, LPIN1, LPL, LRP1, LRP5, LRP6, LRRK2, LSM6, LTBP2, LYPLA1, MAFA, MAGI3, MAOA, MAP2, MAP2K1, MAP2K2, MAP2K3, MAP2K5, MAP3K1, MAP4, MAP4K1, MAPK10, MAPK14, MAPK3, MAPK8, MAPT, MARS2, MAX, MBD1, MBD3, MBL2, MBOAT4, MBP, MCAM, MEF2A, MEF2C, MERTK, MIB1, MITF, MLF1, MLXIPL, MMP1, MMP2, MMP3, MMP8, MMP9, MND1, MSH6, MT-CO3, MT-ND1, MTHFR, MTOR, MTR, MYD88, MYL2, MYLK, MYO10, MYO5A, MYO7A, MYO7B, MYOD1, MYOG, NBN, NCAM1, NCOA1, NEDD1, NEDD4L, NFATC1, NFATC2, NFATC4, NFKB1, NFKB2, NFKBIA, NHERF1, NKX3-1, NME1, NOG, NOS1AP, NOS3, NOSIP, NOTCH1, NPAS2, NPPA, NPY1R, NR0B1, NR1H2, NR1H3, NRF1, NRG1, NRG3, NTRK1, NUP153, NUSAP1, OGDH, OGG1, OLIG2, OSMR, OXT, OXTR, P2RY11, P2RY6, PARP1, PARVA, PATJ, PAX2, PAX4, PAX5, PAX6, PCARE, PCDH15, PDCD1LG2, PDE3A, PDE3B, PDE6G, PDGFB, PDGFRA, PDGFRB, PDPK1, PDX1, PDZK1, PEX12, PICK1, PIK3CA, PKP2, PKP3, PLA2G4A, PLAUR, PLCB1, PLCB2, PLCG1, PLG, PLK1, PLK2, POLRMT, POU2F2, PPARA, PPARD, PPARG, PRKCA, PRKCB, PRKCD, PRKD1, PRL, PRLR, PROS1, PRPF40B, PRTFDC1, PRTN3, PTCH1, PTCH2, PTEN, PTGER1, PTGER2, PTGES2, PTGIR, PTGS2, PTK2, PTPN11, PTPRC, PYCR1, QPRT, RAB27A, RAB2A, RAB3A, RAC1, RAD23B, RAD51B, RANBP1, RANGAP1, RARRES2, RASGRF1, RBX1, RDH8, RDX, RETN, RFNG, RHO, RHOA, RHOQ, RIPK3, RNASE7, ROCK1, ROCK2, RORA, RPN1, RPS6, RPS6KB1, RUNX1, RUNX2, RUNX3, RXFP2, RXRA, RYR1, SAG, SAP30, SCD, SCN1A, SCO2, SDHD, SEL1L, SELP, SEMG1, SEPSECS, SERPINC1, SERPINE1, SH2B1, SH2D1A, SHARPIN, SHC1, SHH, SHMT1, SIL1, SIRT6, SIX1, SLC12A1, SLC12A2, SLC12A6, SLC16A2, SLC17A6, SLC17A8, SLC18A2, SLC1A2, SLC1A3, SLC20A1, SLC22A2, SLC25A13, SLC2A1, SLC2A2, SLC32A1, SLC34A1, SLC43A2, SLC44A2, SLC45A2, SLC4A1, SLC4A4, SLC5A3, SLC5A5, SLC6A12, SLC6A14, SLC6A4, SLC8A1, SLC8B1, SMAD1, SMAD2, SMAD4, SMAD5, SMARCC2, SMPD2, SMURF2, SNAPIN, SNRPN, SNW1, SOD2, SORL1, SORT1, SP1, SRC, SRCAP, SRD5A1, SRD5A2, SRF, SST, SSTR1, ST14, ST6GALNAC4, STAG1, STARD6, STAT1, STAT3, STAT5A, STAT6, STATH, STK11IP, STS, STXBP3, SUV39H1, SYK, SYNE1, SYT1, SYT7, TAB1, TAP2, TAS1R3, TBX21, TDO2, TECR, TFAM, TFEB, TFPI2, TGFB1I1, TGFB2, TGFB3, TGFBR1, TGFBR2, TGFBR3, TGM1, TH, THBS1, THRA, THRB, TICAM1, TICAM2, TIMM23, TINF2, TIRAP, TLR1, TLR2, TLR3, TNF, TNFAIP3, TNFRSF10B, TNFRSF11A, TNFRSF11B, TNFRSF1A, TNFSF13, TNFSF13B, TNFSF15, TNIP1, TNNT2, TOMM70, TP53BP1, TPH1, TPO, TRADD, TRAF1, TRAF2, TRAF3, TRAF6, TRPA1, TRPC5, TRPV1, TRPV4, TRPV5, TSC1, TSC2, TSC22D3, TSHR, TSLP, TTR, TXNRD1, TYK2, TYMS, TYR, UCP2, UCP3, UNC13B, USP33, VAV1, VAV2, VCAM1, VDR, VEGFA, VEGFC, VIPR1, VPS26B, WASL, WDR11, WFIKKN2, WNT3A, WNT5A, WNT7A, XRCC2, XRCC3, XRCC4, XRCC6, ZW10

Column: 41467_2024_48953_MOESM6_ESM.xlsx-Table_S3-3-Unnamed_6
Genes (827): ABCC9, ACACB, ACOX1, ACSL1, ACTA2, ACTG1, ACTL6A, ACTN1, ACTN2, ADAM10, ADCY5, ADCY6, ADRA1B, ADRA2B, ADRA2C, ADRB1, ADRB2, AGT, AGTRAP, AHR, AIP, AKAP3, AKT1, ALDH1A2, ALK, ALKBH2, AMBN, ANGPT2, ANXA2, ANXA5, APAF1, APBB1IP, APC, APLN, APOE, APOH, AQP1, AQP11, AQP3, AREG, ARG1, ARHGEF1, ARHGEF39, ARRB1, ARRB2, ASCL1, ASMT, ASZ1, ATF6, ATG13, ATM, ATP1B1, ATP1B2, ATP2A2, ATP2A3, ATP2B1, ATP2B2, ATP2B4, ATRX, AVP, AXIN1, AXIN2, BACH2, BAD, BAIAP2, BAK1, BAX, BBIP1, BBS12, BCL2L1, BCL2L11, BDNF, BMAL1, BNIP3L, BRAF, BRCA1, BRF1, BTBD10, C1S, C2, C3, C3AR1, C5AR1, C5AR2, C8A, CACNA1B, CACNA1C, CACNA1D, CACNA2D1, CALCA, CAMK2A, CAMK4, CAMKK1, CAMKK2, CAPN1, CAPN10, CARD6, CARD8, CARD9, CASK, CASP10, CASP3, CASP9, CASR, CAV1, CAV2, CCK, CCL20, CCL21, CCL22, CCL24, CCL4, CCNA1, CCNA2, CCND1, CCND2, CD19, CD2, CD200R1, CD28, CD4, CD47, CD70, CD72, CD8A, CDC25A, CDC25B, CDC42, CDC6, CDC7, CDC73, CDH1, CDK1, CDK4, CDK6, CDK7, CDKN1A, CDKN2A, CDKN2B, CENPF, CFB, CFH, CFHR1, CFTR, CGN, CHD4, CHRNA7, CHUK, CIB2, CNR1, COL1A1, COL1A2, COL7A1, COQ6, COXFA4L2, CRADD, CREB1, CRYBB2, CRYGD, CSF2, CSF2RB, CSH1, CSNK1D, CTH, CTNNB1, CTSD, CTSG, CUL1, CUL3, CX3CL1, CX3CR1, CXCL10, CXCL12, CYBB, CYCS, CYLD, CYP11A1, CYP1A1, CYP1A2, CYP26A1, CYP4A11, CYSLTR1, DAPK1, DAXX, DCTN1, DDC, DEFA1, DEFA6, DHFR, DIAPH1, DICER1, DIO3, DKK1, DKK2, DLL1, DLL4, DMRT1, DNAH11, DNM1, DNMT3A, DNMT3B, DNTT, DNTTIP2, DSG1, DSG2, DSTN, DUOXA2, DVL1, EDEM1, EDEM2, EDN3, EFNA5, EFNB3, EGFR, EGLN3, EIF2AK3, EIF2AK4, EIF2S1, EIF4EBP1, ELANE, ELK1, ELK4, ELN, ELOVL4, ENG, ENO2, EP300, EPAS1, EPHB1, EPS15L1, ERAP1, ERBIN, EREG, ERVW-1, ESR1, F10, F11, F2, F2R, F3, F7, FADS2, FAS, FASLG, FASN, FBXO2, FCGR2B, FFAR4, FGF10, FGF2, FGF4, FHIT, FLT3, FN1, FOS, FOSL1, FOXL2, FOXO1, FOXO4, FOXP1, FOXP3, FPR2, FRS2, FSHR, FST, FUT1, FYN, FZD7, G6PD, GAB1, GAB2, GABBR1, GABRG2, GAD1, GALR1, GCG, GCGR, GDF1, GDF15, GFRA1, GH1, GIP, GLS, GLUD1, GMPS, GNA11, GNAI1, GNAI2, GNAI3, GNAQ, GNAS, GNRHR, GP5, GP6, GPRC6A, GPX4, GRB2, GRIN2C, GRIN3B, GRM5, GSTM1, GSTP1, GTF3A, GUCA1A, GUCA1B, GUCA2A, GUCA2B, GULP1, GZMA, GZMB, H1-8, H2AX, H2AZ2, HCK, HDAC2, HDC, HGD, HGF, HIF1A, HIPK2, HLA-A, HLA-B, HLA-DOB, HMGB1, HMGB2, HNF1B, HNRNPA2B1, HNRNPK, HOMER1, HOXA10, HOXA13, HPCAL1, HRH2, HS6ST1, HSD11B1, HSD17B12, HSD17B2, HSD3B2, HSP90B1, HSPA14, HSPA1A, HSPA5, HSPD1, HTR1A, HTR1B, HTR1D, HTR1E, HTR1F, HTR4, HUS1, IBSP, ICAM1, IFNB1, IFNG, IFNGR1, IFNLR1, IFT80, IGF1, IGF2, IGFBP3, IKBKB, IL10, IL10RA, IL10RB, IL11RA, IL13, IL15, IL16, IL17A, IL18, IL1A, IL1B, IL1R1, IL1RAP, IL2, IL21, IL23R, IL2RB, IL2RG, IL3, IL36G, IL4, IL5, IL6, IL6R, IL6ST, ILK, ING1, INHBB, INPP4B, INS, IRAK1, IRAK4, IRF5, IRS1, IRS2, ISL1, ITCH, ITGA2, ITGA4, ITGA5, ITGA6, ITGAM, ITGB3, ITPR1, JAG1, JAG2, JAK1, JAK2, JAK3, JUN, JUP, KAT5, KCNA5, KCNB1, KCNC1, KCNK4, KDR, KHSRP, KIF7, KISS1, KITLG, KLF5, KLF6, KLK14, KMT2B, KMT2C, KNG1, KRAS, KRT10, KRT8, KYNU, L1CAM, LCK, LCP2, LEP, LGALS9, LIF, LILRB3, LIMK1, LIMK2, LIN28A, LMNA, LMNB1, LOXL4, LPL, LRP5, LRP6, LSM5, LTA, LY96, LYZ, MAF, MAF1, MALT1, MAML1, MAP2K1, MAP2K2, MAP2K3, MAP2K5, MAP3K1, MAP3K5, MAP3K7, MAPK1, MAPK14, MAPK3, MAPK9, MAPKAPK2, MAPT, MASP1, MBD2, MDM2, MEF2D, MET, MGMT, MICU1, MITF, MLN, MLYCD, MMP1, MMP2, MMP3, MMP7, MMP8, MMP9, MOG, MPO, MSH2, MSH3, MSH6, MSN, MT-CO1, MT-CO2, MT-CO3, MTHFR, MTOR, MUC5AC, MUC5B, MYBPC3, MYC, MYCN, MYD88, MYL2, MYL3, MYL9, MYO5A, MYO7A, MYOC, MYOD1, MYOG, MYRIP, NCAPG, NCOA1, NCOA4, NCOR1, NCOR2, NCR1, NDRG3, NFATC1, NFATC2, NFATC3, NFE2L2, NFKB1, NFKBIA, NGF, NGLY1, NHERF1, NIN, NKX2-2, NLGN3, NOG, NOS1, NOS2, NOS3, NPHP3, NPPB, NR1H2, NR1H3, NR3C2, NR4A2, NR5A1, NRG1, NRG2, NRG3, NTRK1, NTRK3, NTS, NUP214, OFD1, OGG1, OPA1, OPN1MW, OPRK1, OTC, OXSR1, P2RX7, PACS1, PAFAH1B1, PAK1, PARD3, PARP1, PARP2, PAX3, PAX4, PAX5, PCARE, PCDH15, PDE3B, PDE5A, PDGFB, PDGFC, PDGFD, PDGFRB, PDPK1, PDS5B, PDX1, PER1, PEX2, PGM3, PHOX2B, PIK3CA, PITX2, PKHD1, PKM, PLA2G4A, PLCB1, PLG, PNKP, PNN, POMC, POU2AF1, PPARA, PPARG, PPP1CA, PPP2R1A, PRDM1, PRDM16, PRKCA, PRKCB, PRKCD, PRKCE, PRKRA, PRL, PRLR, PRPF40A, PSEN1, PTAFR, PTCH1, PTEN, PTGDS, PTGER1, PTGER3, PTGS2, PTH1R, PTK2, PTK2B, PTPN11, PTPN6, PTPRC, PTS, PYCR1, PYY, QSOX1, RAB11A, RAB27A, RAB3IP, RAC1, RAD23B, RAD51, RASD2, RASGRF1, RB1CC1, RBP3, RBP4, RBX1, RETN, REV1, RHO, RHOC, RHOF, RIMS1, ROCK1, ROCK2, RORC, RPS6, RTF1, RUNX1, RUNX3, RXFP2, S100B, S100P, SACS, SCNN1A, SCRIB, SDHB, SDHD, SEC13, SECISBP2, SEL1L, SELE, SEMA4D, SEPTIN5, SERPINA10, SERPINE1, SH2D1B, SHC1, SHMT1, SIRT1, SIRT6, SLC12A1, SLC12A2, SLC12A7, SLC16A12, SLC16A2, SLC17A8, SLC1A2, SLC1A3, SLC1A5, SLC29A2, SLC2A1, SLC2A2, SLC2A3, SLC2A4, SLC2A9, SLC31A1, SLC32A1, SLC34A1, SLC4A4, SLC5A1, SLC5A5, SLC6A3, SLC6A4, SLC8A1, SLC9A1, SLPI, SMAD1, SMAD4, SMAD5, SMAD9, SMARCA4, SMARCA5, SMARCB1, SMCHD1, SMO, SMURF1, SMURF2, SMYD3, SNCA, SNW1, SOD1, SOD2, SORL1, SORT1, SOX10, SOX3, SOX9, SP1, SP100, SPHK1, SPP1, SRD5A2, SRF, SRSF2, SST, SSTR2, ST6GALNAC5, STAB2, STAG2, STAR, STAT1, STAT3, STAT5A, STK11IP, STMN1, SYK, SYNE1, SYT1, TAP1, TAP2, TAPBP, TEK, TERF1, TFB1M, TFB2M, TFRC, TGFA, TGFB2, TGFB3, TGFBR1, TGFBR2, TGM2, TH, THBS1, TICAM1, TICAM2, TIMM44, TIRAP, TJP1, TLN1, TLR2, TLR3, TMEM106B, TNF, TNFRSF10A, TNFRSF1A, TNFRSF1B, TNFSF11, TNFSF13, TNIP1, TNNT2, TP53, TPP2, TPX2, TRADD, TRAF2, TRAF3, TRAF3IP2, TRAF6, TRPA1, TRPC1, TRPC3, TRPV1, TRPV5, TRPV6, TSC1, TSC2, TSHR, TSLP, TWIST1, TXNRD1, TYK2, TYMS, TYR, TYRO3, U2AF2, UBE3A, UCP2, UGP2, UNC13B, USH1G, VAMP2, VASP, VAV1, VAV2, VAV3, VCAM1, VEGFA, VEGFC, VEGFD, VRK1, VTN, VWF, WDR36, WIPI1, WNT3A, WNT5A, XDH, XKR8, XPC, XPO1, XRCC2, XRCC4, ZAP70, ZBTB33, ZDHHC17, ZEB1, ZWINT

Column: 41467_2024_48953_MOESM6_ESM.xlsx-Table_S3-3-Unnamed_7
Genes (802): ACACA, ACAT1, ACKR5, ACR, ACSL1, ACSL6, ACTB, ACTL6A, ACTL6B, ACTN1, ACTN2, ACTR6, ACVR1B, ADAM10, ADAM17, ADAM33, ADAMTS10, ADCY6, ADCYAP1R1, ADORA1, ADRA1A, ADRA1D, ADRA2A, ADRA2B, ADRA2C, ADRB2, AFDN, AFP, AGER, AGPAT2, AGT, AHR, AIRE, AKAP5, AKR1B10, AKT1, ALDH1A1, ALMS1, ALOX12B, ALOX15, ALOXE3, AMBN, AMH, ANAPC10, ANGPT2, ANXA2, ANXA5, AOC1, AP2B1, APAF1, APC, APOA4, APTX, AQP1, AR, ARG1, ARID1A, ARNT, ARRB1, ARRB2, ASS1, ATF4, ATG13, ATG14, ATM, ATP1A1, ATP1B1, ATP2A1, ATP2B1, ATP2B2, ATR, AURKC, AUTS2, AXIN1, AXIN2, AXL, B2M, BACE1, BAD, BAG1, BAIAP2, BAX, BAZ1B, BCL2, BDNF, BGLAP, BHLHE41, BMI1, BRAF, BRCA1, BRCA2, BRCC3, C1S, C2, C3, C4B, C8A, C9, CACNA1B, CACNA1D, CACNA2D1, CACNA2D2, CACNB4, CALCA, CAMK2A, CAMKK2, CASP3, CASP6, CASP9, CAT, CAV1, CBX2, CCK, CCL2, CCL20, CCL21, CCL23, CCL5, CCNA1, CCNB1, CCND1, CCND3, CCNE1, CCNE2, CD200R1, CD3G, CD4, CD47, CD5, CD7, CD70, CD80, CDC20, CDC25A, CDC25B, CDC42, CDC6, CDC73, CDH1, CDK4, CDK5, CDK6, CDKN1A, CDKN2A, CEACAM1, CELA1, CFH, CFHR3, CFLAR, CGN, CHD3, CHI3L1, CHRM3, CHRNA7, CHUK, CIB2, CLCNKB, CNGA1, CNTF, COL11A2, COMT, CPS1, CPT1C, CRADD, CRBN, CREB1, CREM, CRHR2, CRK, CRP, CRYAB, CRYBA4, CSF2, CSNK1E, CTNNB1, CXCL10, CXCL11, CXCL12, CXCL13, CXCL16, CXCL5, CYCS, CYP11B2, CYP17A1, CYP19A1, CYP1A1, CYP26A1, CYP2C8, CYP2E1, DAXX, DCTN1, DCX, DERL2, DGCR8, DGKZ, DHFR, DHRS3, DIO1, DIO2, DKK1, DLG4, DLL4, DNM1, DNM2, DNMT1, DNMT3B, DNTT, DRD2, DSG1, DSG3, DSPP, ECE1, EDEM1, EDEM2, EFNA1, EFNA2, EGFR, EIF2AK2, EIF2AK3, EIF2S1, EIF4EBP2, ELK1, ELK4, ELN, ELP1, EP300, EPHA3, EPN1, EPOR, ERAP2, ERBB3, ERBIN, EREG, ESPL1, ESPN, ESR1, ETS1, ETV4, ETV6, F13A1, F3, F5, FADS1, FAS, FASLG, FASN, FCGR2A, FGF18, FGF4, FGR, FKBP5, FMR1, FN1, FOS, FOXG1, FOXL2, FOXO1, FOXO3, FOXP3, FPR2, FRG2, FRS2, FSHB, FST, FURIN, FUT3, FYN, FZD3, FZD5, FZD7, G6PC2, GAB1, GAD1, GADD45G, GATA6, GCG, GCK, GCLC, GDF1, GDF15, GHRL, GHSR, GLI1, GLI2, GLP1R, GNA12, GNAI1, GNAI2, GNAI3, GNAQ, GNAS, GNAT3, GP6, GPR119, GPR32, GRB2, GRHL2, GRIK3, GRIN1, GRIN3A, GRK1, GRK5, GRM1, GRM2, GRM4, GRPR, GSK3B, GTF2H5, GTF3A, GUCA1A, GUCA2B, GZMB, H2AX, HAAO, HBEGF, HCK, HCRTR2, HDAC1, HDC, HGF, HIF1A, HIPK2, HK1, HLA-A, HLA-G, HMGA1, HMGA2, HMGB1, HMGCR, HNF1B, HOXA11, HP, HPRT1, HRH1, HRH2, HSD17B3, HSD3B2, HSF1, HSP90AA1, HSPA1A, HSPA8, HSPBP1, HTN1, HTR1A, HTR1B, HTR1D, HTR2A, HTR3B, HUWE1, HVCN1, IAPP, ICAM1, ICAM4, IDH2, IFI30, IFNG, IFNGR1, IFNGR2, IFT88, IGF1, IGF1R, IGF2, IKBKB, IL10RA, IL10RB, IL12B, IL12RB1, IL12RB2, IL13, IL13RA1, IL15, IL17RC, IL18, IL1A, IL1B, IL1R1, IL1RAP, IL2, IL21R, IL27, IL2RA, IL2RG, IL3, IL33R, IL4, IL5, IL6, INHBA, INS, INSL3, IPMK, IQGAP1, IRAK1, IRAK4, IRF1, IRF4, IRS2, ISL1, ITPR1, JAG2, JAK1, JAK2, JAK3, JUN, JUND, KAT2B, KCNJ9, KCNK9, KCNN4, KCNQ1, KDR, KIT, KLC1, KLF4, KLK14, KLK5, KNG1, KRT10, KRT9, KTN1, L1CAM, LATS1, LCK, LCP2, LDLR, LEMD3, LEP, LEPR, LIF, LIG1, LIMK1, LIMK2, LMNB1, LPL, LRP5, LRP6, LSM4, LYVE1, LYZ, MAF, MAP2, MAP2K1, MAP2K3, MAP2K6, MAP3K1, MAP3K14, MAP3K7, MAP4K1, MAPK1, MAPK10, MAPK14, MAPK3, MAPK6, MAPKAPK2, MAPKAPK3, MAPT, MASP1, MBD1, MBD2, MEF2C, MERTK, MIF, MITF, MLF1, MLH3, MMP1, MMP13, MMP2, MMP3, MMP9, MOB1A, MOV10L1, MRGBP, MRPL12, MRTFA, MSH3, MT-CYB, MT-ND1, MT-ND2, MTFP1, MTHFR, MTNR1B, MTOR, MTR, MUC5AC, MXD1, MYC, MYCL, MYD88, MYL3, MYL7, MYL9, MYLK, MYO7A, MYOCD, MYOD1, MYOG, MYRIP, NAPA, NAPEPLD, NCAPH, NCOA1, NCOR2, NEB, NF2, NFATC1, NFATC2, NFKB1, NFKBIA, NGF, NGLY1, NKX2-1, NLRC5, NOD1, NOS1, NOS3, NPHP4, NR3C1, NR3C2, NR5A1, NRF1, NRG1, NRG2, NRG3, NTRK1, NXF1, OGT, OXT, P2RX5, P2RX7, P2RY2, PAPSS2, PARK7, PARP1, PAWR, PAX1, PAX4, PAX5, PBRM1, PDCD4, PDE4A, PDE6B, PDGFB, PDGFC, PDGFRA, PDPK1, PDS5A, PDX1, PDYN, PECAM1, PER3, PEX13, PFKM, PGM3, PHOX2A, PHOX2B, PICALM, PIK3R4, PKP2, PLA2G4A, PLAAT3, PLAT, PLCB1, PLD2, PLEC, PLG, PNKP, PNPLA2, POMC, POU5F1, PPARG, PPP2CB, PPP2R1A, PRDM1, PRDM16, PREP, PREX2, PRF1, PRKAB1, PRKCA, PRKCB, PRKCE, PRL, PROC, PROK2, PSEN1, PTCH1, PTEN, PTGER3, PTGER4, PTGES3, PTGS1, PTGS2, PTK2, PTN, PTPN11, PTPN22, PTPN6, PTPRC, PTPRN, PYY, RAB11A, RAB27A, RAD21L1, RAF1, RASGRF1, RASGRP1, RBP1, RBPJ, RBX1, RDH12, REL, RFX1, RHEB, RICTOR, RNF41, ROPN1, RORA, RPA1, RPS19BP1, RPS6, RPS6KB2, RUNX2, RUNX3, S100A8, S100B, SDHB, SDHC, SEC23A, SELE, SEMG2, SFRP5, SFTPD, SHC1, SIK2, SIRT1, SIRT2, SIRT5, SIRT6, SIRT7, SKP1, SLC11A2, SLC12A2, SLC17A6, SLC17A7, SLC1A2, SLC1A3, SLC1A5, SLC22A12, SLC22A8, SLC23A2, SLC26A4, SLC29A1, SLC2A1, SLC2A4, SLC34A2, SLC4A4, SLC6A1, SLC6A11, SLC6A3, SLC6A4, SLC7A5, SLC8A1, SLC8B1, SMAD1, SMAD2, SMAD4, SMAD7, SMARCA4, SMO, SMURF1, SMURF2, SNAI1, SOCS3, SOD1, SOD2, SOHLH2, SORD, SOX10, SP1, SPHK1, SRF, SRSF1, SRY, SST, SSTR1, SSTR2, ST6GALNAC6, STAT1, STAT3, STAT5A, STAT6, STRADA, STXBP5, SUV39H1, SYK, SYNE1, SYT1, SYT7, TAC1, TACR3, TAGLN, TAP1, TAP2, TAS1R2, TAT, TBK1, TCAP, TDRD1, TENT4A, TERF2, TFAP2A, TFDP1, TG, TGFA, TGFB2, TGFBR1, TGFBR2, THBS1, THBS2, TIAM1, TICAM1, TICAM2, TIRAP, TJAP1, TJP1, TJP2, TLR1, TLR2, TLR4, TLR5, TMEM43, TNF, TNFAIP6, TNFRSF10B, TNFRSF1A, TNFRSF1B, TNFRSF21, TNFSF11, TNFSF13, TNKS2, TOMM20, TP53, TP53BP1, TPM1, TRAF1, TRAF2, TRAF3, TRAF3IP2, TRAF6, TRH, TRIM16, TRPM5, TRPV1, TRPV4, TRPV6, TSC1, TSC2, TSHR, TSLP, TTC21B, TTC8, TTN, TTR, TXN, TXNRD1, TYK2, TYR, TYROBP, U2AF1, UBE2A, UCP2, UNG, USF2, USH1G, VAMP2, VAV1, VAV2, VAV3, VCAM1, VCP, VEGFA, VEGFC, VEGFD, WAS, WDR59, WEE1, WHRN, WNT3A, WNT5A, WNT5B, WNT7A, WRN, XDH, XIAP, XRCC1, XRCC2, YBX1, YBX3, YWHAZ, ZAP70, ZBTB16

Column: 41467_2024_48953_MOESM6_ESM.xlsx-Table_S3-3-Unnamed_8
Genes (804): ABCC8, ACACB, ACE2, ACLY, ACMSD, ACO2, ACTA2, ACTC1, ACTL6A, ACTL6B, ACTN4, ACTR5, ACVR2B, ADAM17, ADAMTS17, ADARB1, ADCYAP1, ADGRB1, ADGRL3, ADM, ADORA1, ADORA2A, ADORA2B, ADRA1A, ADRA1B, ADRA1D, ADRB1, ADRB2, AFDN, AGAP2, AGPAT2, AGT, AHR, AIFM1, AKT1, ALDH1A1, ALDH1A2, ALDH2, AMER1, ANAPC11, ANGPT1, ANGPTL1, APC, AQP1, AQP2, AR, AREG, ARG2, ARID5B, ARRB2, ASCL1, ASL, ATG14, ATP2B1, ATP2B4, AURKA, AURKB, AXIN1, AXIN2, B2M, BACE1, BAD, BAIAP2, BAX, BBS9, BCL2, BCL2L1, BCL6, BDKRB1, BDNF, BFSP1, BIRC5, BMAL1, BMP2, BMP4, BRAF, BRCA1, BRCA2, BSG, BUB1B, C1S, C3, C3AR1, C4B, C5, CABYR, CACNA1B, CACNA1E, CACNB2, CAMK2A, CAMK2B, CAMKK1, CAMKK2, CARD9, CARTPT, CASK, CASP1, CASP3, CASP8, CASP9, CAT, CAV1, CAV3, CAVIN1, CAVIN4, CCK, CCL2, CCL20, CCNA1, CCNA2, CCND1, CCND2, CCND3, CCNE1, CCNE2, CD163, CD19, CD1C, CD2, CD247, CD28, CD3D, CD3E, CD4, CD81, CD8A, CD93, CDC20, CDC25B, CDC25C, CDC42, CDC6, CDC73, CDH2, CDK1, CDK4, CDK7, CDKN2B, CEACAM8, CEP290, CFD, CFLAR, CFP, CFTR, CGA, CHAT, CHFR, CHMP2B, CHRNA4, CLEC4E, CLOCK, CMA1, CNTN2, COL5A2, CPAP, CPEB1, CREB1, CRISPLD2, CRYBB1, CSF3, CSN2, CSNK1E, CTNNA2, CTNNB1, CTTN, CX3CL1, CX3CR1, CXCL10, CXCL11, CXCL12, CYCS, CYLD, CYP19A1, CYP1B1, CYP21A2, CYP2C19, CYP2C9, CYP4F22, DAG1, DAO, DAXX, DBH, DDAH2, DDIT4L, DERL2, DERL3, DHCR24, DHDDS, DHX30, DIAPH1, DICER1, DIO1, DKK1, DLL1, DMBT1, DNM1, DNM2, DNMT1, DOK7, DRD1, DRD2, DSG2, DUSP1, DZIP3, E2F1, EBF1, EDA2R, EDEM2, EDN3, EEF2, EFNB2, EFNB3, EGFR, EIF2AK2, EIF2AK3, EIF2AK4, EIF2S1, ELANE, ELK1, ELK4, ENO3, EP300, EPHA2, EPHB3, EPN2, EREG, ERN1, ERN2, ESPL1, ESR1, ESR2, ESRRG, ETV6, F12, F2, FADS2, FARP1, FAS, FASLG, FASN, FCGR2A, FCGR2B, FERMT2, FGF5, FGF8, FN1, FOS, FOXO1, FOXO3, FOXP1, FOXP3, FRS2, FSHR, FUT2, FZD6, GAB1, GABPB1, GADD45A, GAL, GALNS, GAS6, GATA3, GATA4, GATA6, GATM, GBF1, GCG, GCK, GDF5, GFAP, GFPT1, GFRA1, GH1, GJB1, GJB6, GJC2, GLI1, GLI3, GLIS3, GLS, GLUL, GNA11, GNAI1, GNAI3, GNAQ, GNAS, GNB1, GNMT, GP1BB, GP9, GRB2, GRIN3A, GRK1, GRM1, GRM3, GSTA2, GSTM1, GTF2B, GTF2H5, GYS2, H2BC21, HAP1, HCRTR1, HCST, HGF, HGS, HIF1A, HIPK2, HLA-B, HLA-DMA, HLA-G, HMGA1, HMGA2, HMGB2, HMGCR, HP, HPRT1, HRH1, HRH2, HSD17B3, HSP90B1, HSPA1A, HSPB8, HSPBP1, HTR1A, HTR1D, HTR1E, HTR2A, HTR2B, HTR2C, HTR3A, HTT, IBSP, IFNG, IFNGR1, IFNL1, IFT122, IGF1, IGF1R, IGF2, IGFBP3, IKBKB, IL10RA, IL12A, IL13, IL13RA1, IL15, IL16, IL17A, IL18, IL1A, IL1B, IL1RAP, IL2, IL21R, IL27RA, IL2RG, IL3, IL4, IL5, IL6, IL6R, IL6ST, IL7, ING1, INHBA, INS, IQGAP1, IQSEC1, IRAK1, IRAK4, IRF3, IRS2, ITGA4, ITGA9, ITGAM, ITGB3, ITPR1, JAK1, JAK2, JAK3, JMJD6, JUN, KAT6B, KCNA5, KCNJ14, KCNJ3, KCNQ2, KDR, KEAP1, KHK, KIF14, KIF3A, KIF3B, KIF7, KIT, KITLG, KLK5, KLK7, KNG1, KPNB1, KRAS, L1CAM, LAT, LATS2, LCK, LEMD2, LEP, LFNG, LGALS1, LGI3, LIF, LIFR, LIG1, LIG3, LIG4, LIMK1, LIMK2, LMNA, LNPEP, LPAR5, LPAR6, LPL, LRP5, LRP6, LRRN1, LSM3, LYL1, LYZ, MAFA, MALT1, MAP1LC3A, MAP2K1, MAP2K3, MAP3K1, MAP3K14, MAP3K2, MAP3K7, MAPK1, MAPK10, MAPK14, MAPK8, MAPKAPK2, MATK, MBD1, MC1R, MC3R, MECP2, MEF2C, MEF2D, MERTK, METTL13, MICU1, MITF, MLLT10, MLN, MMP1, MMP13, MMP2, MMP3, MMP9, MOB1A, MSH3, MSH6, MSN, MT-CO1, MT-ND6, MTERF1, MTHFR, MTMR2, MTNR1A, MTNR1B, MTOR, MTR, MUC1, MUC5AC, MYD88, MYH6, MYL2, MYL9, MYLK, MYOCD, MYOD1, MYRIP, NASP, NCF1, NCOA4, NCOR1, NCR3, NEB, NEDD4, NEDD8, NEK2, NEUROD1, NFATC1, NFATC2, NFATC4, NFE2L2, NFKB1, NFKB2, NFKBIA, NHERF1, NKX2-2, NKX2-5, NLK, NOD2, NOS1, NOS3, NOTCH2, NR0B1, NR1H3, NR2F2, NR3C1, NR3C2, NR4A2, NR5A1, NRAS, NRG1, NRG3, NTN1, NUP153, OCLN, OGDH, OLIG2, ONECUT2, OPN1SW, OTOF, OXT, P2RX4, P2RY1, P2RY4, PADI1, PARD3, PARP1, PAX3, PAX5, PAX6, PC, PCDH15, PDCD1LG2, PDCD4, PDE3A, PDE5A, PDE6A, PDGFA, PDGFB, PDPK1, PDX1, PER2, PFKM, PGF, PIAS1, PIH1D1, PIK3CA, PIK3CB, PINK1, PKP3, PKP4, PLA2G4A, PLAU, PLCB1, PLCB3, PLCG1, PLD1, PLG, PLP1, PNKP, POLE, POLR1G, POLR3A, POU2AF1, PPARGC1A, PPP1CA, PRDM1, PRDM2, PRKCA, PRKCB, PRKCE, PRKD1, PRKDC, PRKG1, PRKG2, PRL, PRMT1, PRRG4, PSAT1, PSEN2, PTCH1, PTEN, PTGER4, PTGS2, PTK2, PTMA, PTPN11, PTPN6, PTPRC, QDPR, RAB10, RAB11A, RAB27A, RAC1, RAF1, RANGAP1, RAP1A, RASGRF1, RASGRP1, RB1, RBCK1, RBL1, RBL2, RBP4, RBPJ, REL, RELB, RETN, REV1, RGS9BP, RHCE, RIPK3, RNF40, ROCK1, RORC, RPGRIP1, RPS6, RUNX1, RUNX2, RUNX3, S100A4, S100B, SAP30, SCD, SDHA, SDHC, SELE, SELL, SEMA4D, SENP2, SEPTIN7, SERPINA5, SERPINA7, SERPING1, SFRP4, SFTPD, SGCG, SGK1, SH2B2, SIAH2, SIRT1, SIRT2, SIRT3, SIRT6, SIRT7, SLC17A3, SLC17A7, SLC18A2, SLC1A2, SLC1A5, SLC26A4, SLC2A1, SLC2A2, SLC2A4, SLC2A5, SLC34A1, SLC38A3, SLC4A2, SLC5A5, SLC5A8, SLC6A1, SLC6A3, SLC7A5, SLC7A6, SLC8A1, SLC9A1, SLC9A3, SMAD1, SMAD4, SMAD7, SMARCA2, SMARCA4, SMARCE1, SMC1A, SMC4, SMO, SMURF1, SMURF2, SNAI1, SNAI2, SNRNP70, SOCS3, SOD1, SOD2, SORD, SOS1, SOX11, SOX9, SP1, SQSTM1, SRF, SST, SSTR2, SSTR3, STAT3, STAT5A, STK4, STX12, STXBP5, SULT2A1, SUMO2, SUV39H1, TACR1, TAP1, TBC1D4, TBCE, TCAP, TCF12, TCIRG1, TERF2, TFAM, TG, TGFA, TGFB2, TGFBR1, TGFBR2, THBS2, TIAM1, TICAM1, TICAM2, TIRAP, TJP1, TLR1, TLR2, TLR9, TNC, TNF, TNFRSF10A, TNFRSF10B, TNFRSF11B, TNFRSF1A, TNFRSF1B, TNFRSF8, TNFSF11, TNFSF13, TNFSF14, TNK2, TNNI3, TNRC6A, TP53, TPO, TRAF2, TRAF3, TRAF6, TRH, TRPA1, TRPM1, TRPV1, TRPV2, TRPV4, TSC1, TSC2, TSHR, TSLP, TTC8, TTN, TWIST1, TWIST2, TXNRD1, TYK2, TYMS, TYROBP, UAP1, ULK1, USF2, USH1G, USH2A, VAMP2, VASP, VAV1, VAV2, VAV3, VCAM1, VEGFA, VEGFC, VEGFD, VIM, VPS26A, VPS4A, WAPL, WAS, WASL, WDHD1, WDR5, WHRN, WIPI1, WNT5A, WNT7B, WT1, WWC1, XAB2, XIAP, XRCC1, XRCC2, ZAP70, ZBTB33, ZEB1

Column: 41467_2024_48953_MOESM6_ESM.xlsx-Table_S3-3-Unnamed_9
Genes (782): ABAT, ABCA12, ABCC9, ABCG2, ACACA, ACACB, ACLY, ACTA2, ACTB, ACTL6B, ACTN2, ACVR1B, ADA, ADAM10, ADCYAP1, ADCYAP1R1, ADORA2A, ADRA1B, ADRA2A, ADRA2C, ADRB2, ADRB3, AGER, AGT, AGTR1, AGTR2, AHR, AIM2, AIMP1, AIP, AKR1C4, AKT1, ALB, AMFR, ANGPT1, APC, APLN, AQP2, AR, AREG, ARF1, ARF6, ARID1A, ARNT, ARRB2, ARTN, ATG13, ATG14, ATP1A1, ATP1A2, ATP1B1, ATP2B4, AURKB, AVPR1B, AXIN1, AXL, B2M, BACE1, BAX, BBS7, BCL2, BCL2L1, BCL3, BCL6, BCL9, BDNF, BGN, BMAL1, BMP15, BMP2, BMP6, BMP7, BRAF, BRCA2, BST1, BTC, BUB1B, C1R, C1S, C3, C4B, C4BPA, C5, C5AR2, C8A, CA1, CACNA1A, CACNA1B, CACNA1C, CACNB2, CACNB4, CALR, CARD6, CASP1, CASP2, CASP8, CASP9, CASQ2, CAT, CAV1, CAV3, CBL, CCAR1, CCKBR, CCL2, CCL20, CCL22, CCL3, CCM2, CCN2, CCNA1, CCNA2, CCNB1, CCND1, CCNE1, CCS, CD247, CD28, CD3D, CD4, CD44, CD79B, CDC16, CDC20, CDC25C, CDC37, CDC42, CDC6, CDC7, CDH1, CDK1, CDK13, CDK2, CDK4, CDK5, CDK6, CDKN1A, CEACAM1, CEACAM6, CFLAR, CHRM1, CHRM5, CLASP1, CLCN2, CLCN7, CLDN7, CLIP1, COL11A1, CPS1, CREB1, CRISPLD2, CRYBB3, CRYGB, CRYGD, CS, CSF1R, CSNK1E, CST3, CTAG2, CTBP1, CTSS, CXCL10, CXCL11, CXCL12, CXCR1, CXCR2, CXCR4, CYCS, CYLD, CYP11A1, CYP11B2, CYP17A1, CYP19A1, CYP1A1, CYP1B1, CYP26A1, CYP26C1, CYP2C18, DAAM1, DAB2, DAXX, DCTN1, DDX39B, DHCR24, DHFR, DIO1, DKK1, DKK3, DLL1, DLL4, DNAJA1, DNMT1, DNMT3A, DNTT, DOK1, DPP4, DRD1, DRD2, DRD3, DSC1, DSG1, DSG3, DSPP, DVL1, E2F1, EBF1, EDNRA, EFNA1, EFNA3, EFNA4, EGFR, EHD1, EIF1, EIF2AK4, EIF2S1, EIF4E, ELF1, ELK1, ELK4, EPAS1, EPHA2, EPHB2, ERCC1, ERCC6, EREG, ERN1, ESPL1, ESR1, EXO1, EXOC8, F12, F2, F5, F9, FABP4, FAH, FAS, FASLG, FASN, FBXO11, FBXO7, FCGR2A, FCGR2B, FGF2, FGF6, FGF9, FGFR2, FN1, FOLH1, FOS, FOXH1, FOXO1, FOXO3, FOXO6, FPR1, FPR2, FSTL3, FUT5, FZD5, FZD7, GAB1, GAB2, GAD1, GADD45A, GAL, GAS1, GATA3, GATA4, GCK, GDF2, GDF5, GFRA2, GH1, GHSR, GJB3, GKAP1, GLA, GLI1, GLI2, GLIS3, GLRX, GLS, GLUD1, GNA11, GNA12, GNA13, GNAI1, GNAI2, GNAI3, GNAQ, GNAS, GNL3, GNRH1, GP1BB, GP9, GRB2, GRIK1, GRIN2A, GRM1, GRM6, GSK3B, GSR, GSTP1, GSTT1, GUCA1A, GUCA2B, GZMA, GZMB, HES1, HGF, HIF1A, HK3, HLA-C, HLA-DQB1, HLA-G, HMGB1, HMOX1, HNF1A, HNF1B, HNRNPK, HOXA10, HOXA9, HR, HRH1, HRH2, HSD17B10, HSPA1A, HTR1B, HTR1D, HTR1E, HTR2A, HTR2B, HTR2C, HTR5A, HTR6, HTR7, HUWE1, IBSP, ICAM1, IFIH1, IFNG, IFNLR1, IFT20, IFT81, IGF1, IGF1R, IGF2, IHH, IKBKB, IKZF3, IL10RA, IL10RB, IL12RB1, IL12RB2, IL13, IL17A, IL17RC, IL18, IL1A, IL1B, IL1R1, IL2, IL23A, IL2RG, IL3, IL33R, IL4, IL6, IL6ST, IL7R, IL9, INHA, INHBC, INS, IPO5, IRAK1, IRAK4, IRF1, IRF5, IRGM, ISL1, ITGA5, ITGA9, ITGAM, ITK, ITPR1, IVL, JAK1, JAK2, JAK3, JUNB, KAT2B, KAT6A, KCNH2, KCNK3, KCNMA1, KCTD11, KHSRP, KIF3B, KISS1, KIT, KITLG, KLF4, KLF5, KLK5, KMO, KRT10, KRT13, LAT2, LCE3B, LCK, LCP2, LEF1, LEP, LHFPL5, LIF, LIG3, LILRB1, LILRB3, LMNB2, LMX1B, LPIN1, LRP5, LRP6, LRP8, LTBR, LYZ, MAEL, MAF, MAML1, MAP2K1, MAP2K3, MAP3K2, MAP3K5, MAP3K7, MAP3K8, MAPK1, MAPK10, MAPK11, MAPK14, MAPK3, MAPK8, MAPKAPK2, MAPKAPK3, MAPT, MARCKS, MAS1, MAVS, MC1R, MCU, MDM2, MECP2, MEF2C, MEIS1, MITF, MMP1, MMP2, MMP3, MMP9, MPO, MSH2, MSH6, MST1, MT-ND1, MT-ND5, MTA1, MTDH, MTHFR, MTNR1A, MTNR1B, MTOR, MTR, MYC, MYCL, MYCN, MYD88, MYH6, MYH7, MYL3, MYLK, MYO1F, MYO5B, MYOCD, MYOD1, MYOG, NAPG, NCF1, NCOR2, NCR2, NDC80, NEDD4, NFATC1, NFATC2, NFATC3, NFIB, NFIC, NFKB1, NFKB2, NFKBIA, NFKBIZ, NFS1, NLK, NODAL, NOS1, NOS3, NPHP1, NPY1R, NRG1, NRG2, NRG3, NRM, NTF3, NTRK1, NTS, NUP50, OCLN, ONECUT2, OPRL1, OPRM1, P2RX3, P2RX7, P2RY1, P2RY2, PA2G4, PABPN1, PAF1, PAK1, PALB2, PAN3, PAWR, PAX3, PAX5, PAX6, PAX8, PDCD1LG2, PDE5A, PDGFB, PDPK1, PDX1, PDYN, PER3, PEX14, PF4, PGF, PICALM, PIK3CA, PITX1, PKD2, PKM, PKP2, PLA2G2A, PLAT, PLAUR, PLCB1, PLCB2, PLCG1, PLD2, PML, POLA1, POLR3B, POMC, PORCN, POU2AF1, PPARG, PPP1CA, PPP2R1A, PRDM12, PRDM2, PRG2, PRICKLE1, PRKCA, PRKCB, PRKCQ, PRKDC, PRKG1, PRKN, PRL, PRMT1, PROS1, PSMB9, PSMC3IP, PTBP1, PTEN, PTGDR, PTGES3, PTGS2, PTH1R, PTK2, PTPN11, PTPN6, PTPRC, PYCARD, RAB11A, RAB5A, RAC1, RAD50, RAD51, RAF1, RAMP1, RAN, RAP1A, RAP2B, RAPSN, RASD2, RASGRF1, RASGRP1, RBL2, RBP1, RBP3, RBX1, REL, RHEB, RHO, RHOC, RHOQ, RLBP1, RNF20, ROCK1, ROR2, RPA1, RPA2, RUNX2, RUVBL1, RUVBL2, S100B, SAG, SAP30, SCD, SCNN1G, SDHA, SELE, SELL, SELP, SERPIND1, SFRP5, SGCD, SIRT1, SIRT7, SLC17A8, SLC1A3, SLC20A1, SLC25A13, SLC27A4, SLC2A1, SLC2A2, SLC2A4, SLC4A2, SLC5A5, SLC6A2, SLC6A4, SLC8A1, SLC9A1, SLC9A4, SLC9C1, SLPI, SMAD1, SMAD4, SMAD9, SMARCA2, SMARCA4, SMARCA5, SMARCE1, SMC2, SMURF1, SMURF2, SNAI1, SNCA, SOCS3, SOD1, SOD2, SOD3, SOHLH1, SOS1, SOX11, SP1, SP3, SP7, SPP1, SRF, SST, STAR, STAT3, STAT5A, STAT6, STIM1, STK11, STX1A, SUMO1, SYN1, SYT7, TACR1, TAS1R1, TCF4, TET3, TFB1M, TFDP2, TFPI2, TG, TGFA, TGFB3, TGFBR1, TGFBR2, TGFBR3, TH, TIAM1, TICAM1, TICAM2, TIRAP, TJP1, TJP2, TLR1, TLR2, TLR7, TLR9, TNF, TNFRSF10A, TNFRSF10B, TNFRSF10C, TNFRSF11B, TNFRSF1A, TNFRSF1B, TNFSF14, TNFSF8, TNIP1, TNK2, TOMM22, TP53, TP73, TRAF2, TRAF3, TRAF6, TRHDE, TRPV1, TRPV2, TRPV5, TSC1, TSC2, TSHR, TTF1, TTN, TTR, TXNIP, TYK2, TYMS, TYRO3, UAP1, UBE3A, UCHL1, UCP2, ULBP1, UNG, USF1, USH1C, USH1G, USH2A, VASP, VAV1, VAV2, VAV3, VCAM1, VCAN, VEGFA, VEGFC, VEGFD, VNN1, WEE1, WHRN, WNT5A, WT1, XAB2, XDH, XIAP, XK, XRCC4, YBX1, YBX3, ZAP70, ZBTB17, ZEB1, ZEB2, ZHX1, ZMPSTE24
